Paper: PMC8894930
Gene lists read by software from the paper's tables and supplementary files (Rummagene). Names were converted to human gene symbols, whatever the organism studied; row order is not kept.

Column: sfab005.nxml--Unnamed_0
Caption: suffered a TMA recurrence (CFH, 18.2% versus 10.4%; and MCP, 15.0% versus 9.6%, respectively; **Table 3**)  Genotype data stratified by TMA recurrence statusPathogenic variantCFHC3CFICFBMCPTHBDDGKE
Genes (6): C3, CFB, CFH, CFI, DGKE, THBD
